Paper: PMC7919457 (part 1 of 4)
Gene lists read by software from the paper's tables and supplementary files (Rummagene). Names were converted to human gene symbols, whatever the organism studied; row order is not kept.

Column: supp_gr.257246.119_Supplemental_Table_S4.xlsx-S4A_Arriba-Unnamed_2
Caption: Supplemental Material
Genes (585): PMAIP1, INPP5E, NSD2, AKT2, RNF213, TGIF2LX, GSN, THRAP3, AFDN, MIDN, CADPS, PTPRG, DSP, NUP98, ETV3L, AKAP9, MRPL23, MTF2, TRIM4, CPVL, UGT1A9, SPTLC1, BCAS1, RINT1, SELENBP1, TOP1, UGT1A1, BRD4, C9orf78, ECI2, NAV1, HIF1A, RARA, DYNC1H1, GIMAP6, THRA, RFC4, KCND3, CYRIB, STX16, FBXO42, CSE1L, ANO6, BCLAF3, LRTOMT, CLCA1, RHOA, MACROD2, CAPRIN2, KMT2E, EMG1, CTDSPL2, SPSB1, VOPP1, SS18L1, FREM1, MALRD1, BMERB1, PGGT1B, ATP9A, LIN9, PSMD9, FANCA, FNIP1, PPP5C, SLC25A24, RYR1, TIMM50, DYNLT5, FBRSL1, GPBP1, MTPN, MAPK1, RGPD4, VAPB, PLOD2, SGPP2, SRGAP2B, PSEN2, PHF12, MTG2, NEK6, ATXN7, NES, LDAH, AHCYL1, MRPS31, SLC25A19, IRAK1, TRAPPC8, MYT1, TMEM132E, MTERF1, AKT3, PHOSPHO2, ATAD3C, NFATC2, CYSTM1, CD74, OSR1, RIPOR3, ALDH1A2, EHMT1, PAWR, C20orf204, JUP, ITGB5, WWOX, TAF2, CYP2R1, VCL, PLCG1, EML4, DIDO1, AGAP3, SUN1, RAPGEF5, SOCS5, DHX35, CA6, IGF2BP1, IDH3G, PHYHIPL, ETV3, CLCN7, VPS35L, UGT1A4, LHPP, KHDRBS2, CHEK2, WDR27, SLC35E3, GRN, DCP1A, RBMS1, CHAD, BTF3, PHKB, SH3D19, MYH9, PPP6R3, BMP7, NOC4L, IMMP2L, KRT4, WBP4, BZW1, AFF4, AHR, ABCA1, TSPAN4, XRCC6, SIGLEC1, GREB1, PPP2R2D, SND1, SRPK2, SYT9, ZNHIT1, ANKLE1, TM2D3, ZNG1B, ORMDL1, PRKRIP1, FITM2, ACTR3, KIFC1, RNASE10, ARFGEF1, OCA2, UNC5CL, C1QTNF1, SCAF4, ACVR2B, ZNF217, NEU1, ITIH5, SHISA9, REX1BD, PIK3AP1, STARD3, ARMC9, CYTIP, WDHD1, NAALADL2, TTLL4, VWA5A, TBL1XR1, STS, INIP, ARHGAP10, TRAM1, MECOM, PBX3, RSBN1, MYBPHL, NFATC4, NUP210, SSX2, SLC45A3, LTBP1, AGAP4, AHCTF1, SMCHD1, YTHDF2, QKI, PKP2, RASSF4, KLHL23, TP53BP1, CORO1C, ETV6, WDFY1, ACAD9, EWSR1, SACS, MYO3B, ADAT1, CAMK2G, ERN1, CRTC1, RGS17, ZNF709, SCARB2, TMED8, NPDC1, TMPRSS2, SLC2A13, TRPC4AP, PPIB, ECI1, ZNF185, LARP4, SATB2, TYRP1, REV1, PNPLA7, GLB1, CENPV, NOTCH1, UGT1A8, RASD2, PIP4K2B, ATP1A1, CENPK, HMOX1, BPTF, WIPF2, LRP1B, ERI2, RBM19, AKAP10, VGLL4, FARS2, ABHD18, RB1CC1, MCAM, ZNF337, ADAMTS19, RREB1, RAB3GAP1, PPP1R12A, SNX25, CELF5, ARHGEF3, MAP2K5, SQLE, TIMM13, WNK2, PCMTD2, SYTL2, CASP7, PTRH2, GDPD2, TENT4B, TRMT11, NF2, RUMY1, THAP6, ARRB1, STK35, CCDC83, HOXD3, DHX30, WASF3, TNPO1, ASTN2, UNK, FAM177B, BOD1L1, LMLN, ASPH, CBFA2T2, TLE1, KLHDC2, RPGRIP1L, FAM168B, MAN2B1, NCOA2, PDE8A, MBNL3, TRMO, CHD7, ACOT8, SMYD3, MCM7, GTF2A1, MYO6, PCNX3, SLC13A5, QTGAL, POP1, PLEC, GSPT1, SRRT, PARD3B, TBC1D3H, RAP1A, ARHGAP5, FOXA1, NBL1, USP31, ARPC1A, VRK2, CBLN4, RSRC1, MAP3K11, OPA1, MYO9B, BRIP1, MOV10, GATAD2B, ATXN7L3, SPON1, CPNE1, SLC35F4, OARD1, SLC30A5, ACTN4, CLASP2, HOOK3, UGT1A5, CCDC7, ANKRD34A, RBM6, NPEPPS, MYH13, TXLNG, RRAGB, PSMD8, CDKN2A, DDHD1, CHD2, MICOS10-NBL1, MTRF1, RASAL2, JMY, ANKS1A, EPS15, ENPP5, CSMD2, TRIO, TAOK1, THBS2, BORCS7, LDOC1, RBM12, NCOA3, MASP1, HIPK1, CDC20B, CA12, SUMF2, E2F6, AMPD1, GAGE2C, POLA2, GATC, TJAP1, TEX14, UBR4, QTRT1, THSD4, AMOT, TRMT61B, SZRD1, UBE2E2, ANKHD1, VAV3, SARNP, AGFG1, PIN1, PDP1, COQ2, ZNF595, SAMD12, RECQL4, BRD3, TDRP, GIGYF2, ZNG1A, HAGH, WWC1, SULF2, NANP, DEPDC1B, TRRAP, SSX2B, TREM2, GCN1, MEF2D, CCDC127, POFUT1, KISS1R, LAP3, OTOGL, DOCK1, MTAP, UGT1A10, MKI67, NUSAP1, TEX13A, PLPBP, ATAD5, TCF12, SGF29, TATDN1, KANK1, ZMYND8, CYTH1, FRG2C, SEMA4D, INPP5F, ASCL2, RAD51C, BCAS4, NPHP4, DMRT2, DPY19L4, ANKHD1-EIF4EBP3, RGS3, TAF4, ZNF676, UQCRC2, ABCA5, LRRFIP1, MED13, GALP, ZBTB9, UGT1A6, RPS6KB1, SMARCA4, PAPOLA, SLC60A2, PSMA6, MAN1A2, VPS11, SEPTIN8, SUMF1, NSUN3, ACACA, UACA, PRPF8, TDRKH, ZNF627, SMARCC1, LAMP1, TBCK, CTSS, PARD6B, TSC2, UGT1A3, TRIM33, UBXN4, BAIAP2L1, SEC22C, MYO9A, NUMA1, NINJ1, GNG7, GBF1, ATAD3A, FBXL20, TBC1D3F, LEMD3, ZBTB25, GATAD2A, DGKD, GABRB3, CD1D, WDR88, DDX42, GPR37L1, RBM17, TSN, LINGO2, TRAPPC4, ARFGEF2, TXNDC5, PRPF3, SMUG1, TANC2, FNDC3B, EIF3H, BLOC1S6, MED15, CUX1, AFM, ACP5, SNRPG, ZC3H11A, D2HGDH, NUFIP2, BSG, REG3G, USP32, BAZ1B, TBC1D31, UGT1A7, URM1, SYT1, STAMBP, GRHL2, GRIN1, SMG6, KCNH5, TP53I3, ACSF2, MED1, TRIM37, ZC3H11B, CCDC85C, UCK2, POLR2B, HGSNAT, PICK1, GPR137, ZFYVE1, DNAJB6, MED6, SPG7, SECTM1, USP3, HTT, LMBR1, DLD, DIAPH1, TOB1, DENND2C, POLE2, UBE2V1, B3GALT5, ITGA3, NDFIP2, TTC6, SPATA31A7, ESR1, BRCC3, ARSG, UGT3A2, UCHL1, TPD52L2, STX6, SUCO, ABHD14B, CNIH3, PSMD6, DCUN1D2, PREX1, PRPH, IL37, LRRC42, LAMB2, TMED5, BCAS3, C5, RGPD3, MAPKAPK3, SKA2, PPM1D, MZB1, PVALB, RAB22A, PRPF18, CYB561D1

Column: supp_gr.257246.119_Supplemental_Table_S4.xlsx-S4A_Arriba-Unnamed_3
Caption: Supplemental Material
Genes (555): TRRAP, OSGEPL1, PICALM, AMZ2, KAT2B, SPNS3, MAGOH, HOXC11, RGL4, CLCN5, MORC1, WDR27, NAALADL2, HOXD11, GLUD1, PPWD1, ACSL6, CASP3, FAM174B, MATN2, LMLN, PRP4K, PSMF1, TACR1, MAU2, MOV10, MARK3, RBM17, RGS17, UNC5B, ZC3H12D, PTTG1, SUPT3H, MYT1, MUC3A, SEPTIN10, ZNF536, KLRB1, KRT20, NBPF6, WWOX, CNR1, GALNT3, ICAM1, GCGR, AP4S1, KMT2E, KNG1, PPM1E, SOS1, OR10J1, ASAP1, HOXC6, CELF6, VMP1, BIVM-ERCC5, CACNA1B, XAGE2, ANKHD1, TAOK3, REG4, CA4, FXYD3, FAM78B, LRRC49, TAC1, PLCXD1, PRR5-ARHGAP8, G6PD, CHMP1A, BLTP3A, WNT7A, USP32, NTRK3, RAD51C, POLR2C, RIC3, SNRK, EFCAB13, HAUS7, PURA, STK25, ACVR1, RGS3, CYP2R1, ANAPC5, DOK5, MYO9B, ITGB1BP1, CRYL1, APH1B, DNM3, ARHGAP8, PDE9A, DIAPH3, ELOVL7, GALNT17, CYLC2, ORC2, NYNRIN, PPARGC1B, EIF3D, TCEA2, SYNRG, EIF3H, SENP6, KPNA6, HSPA4, PI3, CAMSAP1, UBL5, AP4B1, HMGA2, RASA1, DAG1, HP1BP3, RFC5, CEP250, ZFAND3, SLC2A13, UBE3C, CNTNAP2, SMCR8, ETV1, PTPN22, PRRC2B, NECAP2, AKT1, MAPDA, SKAP1, IFT122, GAN, HOOK2, MSI1, GRHL2, DYNC1H1, TLK2, PLCD4, POFUT1, EZH2, CALML6, ARMC10, ALK, MEIOB, AP3S1, DNAJC5, KCND3, OIP5, HBS1L, PRICKLE2, PTPRN, SKOR1, MCF2L, CCDC112, SYNJ2, CARD19, DOT1L, PARP10, BRD3, CCT6A, ELAPOR1, FBXO25, ATF1, ABRAXAS1, NUFIP2, STK32C, SV2A, SDCCAG8, SYTL1, ILF3, PMAIP1, PSMD9, RBM6, PIK3R2, DYNC1I1, MVK, GRPEL1, SHANK2, KCTD1, VTI1A, ENAH, C5, SEC22B, IGSF3, HK1, ZNF3, PCGF1, FAM171A2, MYO5A, MIER1, CCDC170, NTNG2, MCM7, BCAS3, BRINP3, CDC42BPB, TBCCD1, BZW1, BBS7, NPTX2, UCK1, EDNRA, OTUD3, NAB1, ZNRF3, LRRC37A2, C14orf132, RAB7A, FANCC, CMTM7, MACROD2, HMBS, FLYWCH1, ZNF627, FLG, ARHGAP5, CBX6, RAD54L2, CNIH3, MTRF1, ULK4, NUP210L, GRIN3B, FNDC3B, MAP3K11, MCF2L2, FHIP1A, DUS1L, EPHA1, GBP5, SAC3D1, ITPRID1, NCK1, ABCA5, BIRC6, OR8A1, THAP8, ZKSCAN1, PSMB7, GSDMB, ZFP64, LINGO2, GBP7, POLE3, TBC1D7, ETF1, PKIA, ABCA1, CBX3, MMP19, CCN5, TIMM17A, DISP1, VCL, COLEC10, QTRT1, HTR4, CNGA4, ESRP1, MRPL13, STON2, PMFBP1, ATXN7L3, SRSF5, MRPS31, NLRP3, ZUP1, PHACTR4, TBX2, SHISA6, RBM4, LNX2, TPGS1, FCHO1, DSCAML1, CARM1, FCHSD2, AMT, BEND7, ACSF2, SULF2, THBS2, MGAT4C, MID1, SLC27A6, TAOK1, KRT80, ZMYND8, NINL, RAN, CLCN6, RET, BCAR1, NUTM1, NCOA3, CCDC146, NEK4, CHCHD3, OSGIN2, CPSF4, RORA, MSH6, SZRD1, SAMD4B, BAG3, SLC25A51, CEP68, ATF3, ATXN7, RNASEH2A, SLC17A1, TBCD, RFX1, GABRA3, MAP7D2, GNPDA1, NOB1, FUZ, RBM19, CCDC63, MLXIP, AURKB, PDLIM5, GUCA1A, CCDC57, PTPN7, CDC42EP1, NPDC1, NEDD9, AK7, FAM120A, UQCC1, PLPPR5, CYS1, MTSS1, TP53BP1, CCDC198, MRPL33, GREB1, ING4, CYP4F8, DCLRE1B, NSD2, PITPNC1, PCDH1, GPR37L1, ZNF709, RALGDS, MFSD1, ULK1, NOC4L, CDKN2A, STXBP4, TMEM59L, PLOD2, STAC2, RORC, CRTC1, MRPL45, SNF8, CHIA, TALDO1, SETD3, TBC1D2B, UBA1, PAOX, LRMDA, EIF3K, RNASEK, ELOVL4, ABCC1, DPH7, BRIP1, TERF2IP, LRRC42, PSMA6, SLC35F4, PPP1CB, PLXDC2, ALG2, EIF4E2, SMYD4, UPF2, AMPD1, PUS7, TBCK, RAB2A, CNOT6L, CARD9, SRGAP2C, MYH8, PPM1D, PLK4, VAT1L, GJC3, EMCN, COX6A1, CCDC7, BRAF, DNAJC11, RYR3, PMPCB, SMIM22, NDUFAF2, KLF8, SH3BP5L, SCAMP5, DENND2C, RBMS3, RGPD2, AMD1, BCAS1, FBXO42, TM2D3, CATSPERZ, MARCHF1, WDHD1, R3HDM1, IARS2, OGDH, CBLN4, ACTN2, MTHFD1L, ZNF217, IGSF1, COL5A1, TMEM163, HAPLN4, UBQLN4, SKA2, ANXA3, ANKHD1-EIF4EBP3, NIF3L1, ZNF200, LRRFIP2, LYRM1, SLC16A9, RGS1, AGRN, VAV3, MAGEB1, SLC12A7, FBXO16, SERINC2, SLC9A8, BIVM, APPBP2, TOP1, E2F6, IRX2, ZNF704, GLDN, MTMR8, LRRC37A, TANC2, ROS1, GBGT1, PTPRG, CDC26, EYA2, MTAP, HSCB, KLHL35, PNISR, ATP8A2, CENPF, ROCK2, AHCTF1, DNAAF5, GPR141, RBM14-RBM4, TMC6, RTN4RL1, TIAL1, NFASC, TEX9, DNLZ, CEACAM4, PLEKHG4B, C10orf90, SYAP1, ZBTB40, CSHL1, RAD21, NEMF, RARA, ARFGEF1, TEX14, MTFR2, GPR179, USP5, ACSM2A, KIF25, TBL1XR1, MT1A, FLI1, ZNF395, INO80E, WDR88, TTI1, ITCH, PTPRT, ADPGK, IQCK, ARMC6, HEATR6, SLC16A7, ANO10, COX5B, THBS4, PCMTD2, OSBPL9, RGPD1, STK11, KDM5A, PLXDC1, PARP6, FCHSD1, NUP214, TRIO, AKAP13, CACNG5, TTC6, RELL2, NAAA, EPN2, TAPBP, ATPSCKMT, RAE1, PTRH2, ZFTRAF1, JUP, TRIM37, ARMC9, TRIM33, NRBP1, SNTB1, SCARA5, PPIC, SLC1A4, RSBN1, PSPH, PER3, PIGT, H6PD, DENND1A, TREX2, TAMM41, MYO19, NFIX, DCUN1D2, SH3RF3, DNAJC18, IKZF3, FHL1

Column: supp_gr.257246.119_Supplemental_Table_S4.xlsx-S4B_deFuse-Unnamed_22; supp_gr.257246.119_Supplemental_Table_S4.xlsx-S4B_deFuse-Unnamed_32
Caption: Supplemental Material
Genes (1134): APH1B, SUMO1, SS18L1, RBL2, ACVR2B, BAIAP2L1, STARD9, MED6, TRIM2, CSF2RA, AKAP9, SLC2A10, NEMF, MRPL45, LYPLAL1, JMY, ADGRE3, HSF4, CBX6, AGAP4, H3C6, CHIA, ETV3L, STRADA, TEX14, DDX42, SSX2, CES1, VWA5A, OTUD6B, CALML6, ITGB5, PHF2, CDC42EP1, FAM174B, STX6, TAOK1, PALM3, KYAT3, RPL39L, SLC25A24, BCAS2, SPATC1L, ACTG1, FZD4, ZNF595, TTLL4, SLC35E2B, MLXIP, KCTD1, REX1BD, CHEK1, PHOSPHO2, MED13, NFATC2, TFF1, IFT122, HSD17B4, PCDHB13, H2AC8, CD320, NSUN3, KISS1, KLHL9, PLK5, GATAD2B, KPNA6, PCDHB15, MTCH2, GNG7, UQCRC2, GPRASP2, ACCS, ZNF761, VXN, PELI3, TEX13A, PGR, MT-ND6, MEGF6, S100A14, ANAPC1, ST3GAL4, CYP2D6, RRM2, RREB1, PSMA4, SRRM2, RHBDF1, GIMAP6, LEMD3, SLC45A3, NAV1, TMEM184B, AKT2, ARIH1, CCNL2, SLC35E3, IRAK1, FAM153A, IL37, ERMP1, ZNF544, BEND7, SKA2, RAB40A, SAPCD2, ATF1, AFDN, TATDN1, CAMK2G, ZNF668, MRFAP1, NDUFB5, MAN2B1, CSE1L, ACYP2, PI4KA, CYB5R3, CCDC154, ANKRD45, LGR6, HACL1, ARPC1A, RAB22A, CYP4F8, AP4B1, DGAT1, AKR7A2, TRIM73, TRAK2, WNT10B, MTAP, ARHGEF16, GNAT2, UGT1A10, ARFGEF2, ABCG5, LMAN2, SCARA5, POC1B, MTPAP, TUBGCP2, ZNF254, NELFB, MUC20, CPSF4, CRTC1, FAM86B1, SYNE3, CIMAP1D, EFEMP2, TXLNG, FAM78B, OSBPL9, DAPK3, ITCH, DLG5, SYTL2, RSBN1, CCDC32, UGT1A8, CHST6, RACK1, SH3D19, ITGB1BP1, MTPN, TMED4, CHEK2, MDC1, AKT1, PYGL, ECI2, ZNF841, CSAG1, MAG, SLC25A19, FRG1, NSD2, ZC3H12D, REG3G, RGS6, KLRB1, NAAA, HLA-A, PGK1, NEK4, PLCH2, ACSF2, ZBTB9, DMBX1, UBXN4, MIEN1, PDE3A, OSCP1, TBC1D3G, THSD4, KIF25, G6PC3, SGCA, EDF1, TMEM64, MIS18A, SMARCC1, RAB9A, ERBB2, GATA3, RGPD4, THBS4, DGKD, PIN1, ANKRD30BL, TRADD, SPATA31A5, HOXD3, LARP4, GRIK5, YY1, DYNLRB1, PMPCA, ZNG1B, ZNF587, FLI1, PVALB, RBM14, GRHL2, SACK1H, ABHD16A, GEMIN7, SIDT2, EPHA1, TMEM268, ZP3, DDX31, CD180, FHL1, RUMY2, PSAP, H2AC6, MASP1, ATP5F1E, GRPEL1, SMUG1, GIGYF2, AFM, CYB561D1, COQ8B, NFASC, BAGE4, SEMA6A, CRYBB2, DYNLT5, RHOF, PDCD6, EPN2, TSTD3P, BCAR1, GREB1, COL23A1, PREX1, UFD1, RHOBTB2, VLDLR, THAP2, HLA-B, VMP1, SMG1, NBL1, NHSL1, TNFRSF12A, SMPD4, NAXE, GTF2I, GDPD2, SSUH2, ZNG1E, RGP1, UEVLD, STX4, FRG2C, WBP4, UBE2J2, GBA1, KDELR1, TRIM66, TENM2, PRR5-ARHGAP8, TRRAP, HIPK1, NR2F2, RAB3GAP1, DENND2C, SLC41A1, ABHD14B, DNAJC5, ARHGEF17, USP3, RMND5A, MYT1, PARD6B, ZNF44, UBA1, SUZ12, ZNF217, ETV6, ARHGEF5, GPBP1, ANGEL1, GSDMB, CHD7, CSMD2, RAB38, NOTCH1, SIGLEC1, TNPO2, RPL24, WDR1, NFYA, SEMA6C, CAPRIN2, SCRN2, AP2S1, ACVR1, CASP6, ATP6V1B1, ANXA9, ATAD3C, KRT19, DLD, MND1, KMT2C, CRIP2, SLC5A9, CCDC198, TMEM234, NEMP2, PGGT1B, ABCC1, ZNF91, LMOD1, SLC33A2, RORC, CASC3, CBX1, PXDN, SHARPIN, ZNF784, NADSYN1, AFF4, GABRQ, H2BC17, TIPE1, GBGT1, JMJD1C, SLC14A1, TMED5, DOK5, MYO9A, GALP, PAWR, HOXC12, SLC6A9, AP1S2, TMEM132E, MPND, EIF3H, PDPR, GPR132, ENPP5, EXT2, RNF13, TRIM31, ARRB1, ANKS1A, SRSF5, CRELD1, MBNL3, PRPF8, C1orf162, CARTPT, TMEM59L, PARL, USP32, TRAPPC3, NUCLEOLIN, SGCG, GSE1, KRT4, PPIB, HSPA14, TOMM70, EMC3, CT45A5, NFE2L2, SLC38A12, PSMD8, TPTE, RUMY4, VAX2, RCN1, TYRP1, PDXDC1, FDX1, CA4, MBTD1, OFD1, UBQLN4, THAP6, NBR1, ZMYND8, FAM199X, YEATS4, ZNF714, PCBP2, COL5A1, C1orf54, HACE1, TYR, BRAT1, MED20, MCF2L2, MED1, VPS45, SEPTIN8, DCP1A, ARRDC1, TLR2, AHCTF1, KDM6B, GLYCTK, ERF, SNF8, RRP7A, SULT1A1, STAG3, HIC2, HOOK3, WDR62, TBC1D2B, NLK, MINK1, EPG5, ACTB, RNF152, UBA2, FOXRED2, E2F6, SELENBP1, PBX3, ACP5, LEAP2, WWC1, SPICE1, SLC9A8, EED, ORMDL3, ARHGEF3, DDX11, PMS2, CTDSPL2, DNLZ, GCN1, POLG2, MEGF10, ISX, PFN2, NLRP6, CLCA1, GALNT3, DECR1, PHPT1, UGT1A9, KCND3, LRRK1, SLC25A16, DGKI, SLC25A29, SLC13A3, TBC1D3F, SNX10, PFKFB3, ZNF717, PIK3R2, CRACD, ZNF814, ABCA5, MTG2, VAMP8, SEC16A, GLB1, TENT4B, ATF3, ALKBH2, LHPP, PDE9A, PSPC1, PLEKHM1, RAB13, NENF, NINL, NOMO3, C1QTNF1, TMED8, HNRNPH1, ALDH1A2, LDLRAD3, PROM2, RGPD3, OST4, ITGA3, MRPL34, REV1, MAFF, KCNH5, VAPB, SLC6A16, GSN, STX16, SKAP2, ATF7IP2, UBR4, IL24, CTNS, TBC1D25, CDK11B, NBPF20, CTSB, ZNF584, ATP4A, PDCD1LG2, TGIF2LX, PPP1R21, STAMBP, UGT3A2, AK7, RNF216, NT5C, AGFG1, NAIP, AKR1E2, SEMA3B, CDK11A, EML4, GATD3, RGPD2, SUPT3H, ABLIM1, CCNI, IGSF9B, BCAS4, HOXC6, SLC27A5, ZNF451, TGIF2LY, NIT2, PTCHD4, POFUT1, SHISA9, KCNJ3, KLF16, LINGO2, RP1, HFM1, ADAM9, YWHAB, CLPSL1, CNPY3, ANKHD1, ADSL, UNK, SYT9, VAMP5, RIPOR3, CFAP44, RUMY1, FBXO17, SLC27A1, TONSL, TMEM219, ACACA, ESR1, IGSF1, THOC5, PET100, DEDD2, TMPRSS2, STS, CDH13, GPR137B, GGCT, RAP1A, EMP3, GIPC1, INSYN1, RASSF4, SSX2B, RPL32, NTRK3, CBFA2T3, SYT7, LSP1, ZNF738, TREM2, LRRC37A, CCNE2, PKD1, POC1B-GALNT4, MRPL10, CELF5, FBRSL1, PTPRT, PCP2, GPR37L1, SLC7A5, IRX5, UGT1A4, OTULIN, B3GNT9, SUPT16H, FNIP1, RPL11, DPP7, TP53RK, BOD1L1, FOXA1, OR2V1, PXYLP1, KYAT1, PAPOLA, SUCO, MYO9B, PCSK7, FDFT1, DDX5, CPLX1, FEN1, RAD51C, TP53I3, GBF1, MCFD2, MAPK9, CHCHD2, TMCO6, PLEKHO1, EMP2, CBX3, TJAP1, ELK4, PTPRN, GUCA1A, OTUB1, VRK2, LRRFIP1, THAP8, ZFAND2A, FAN1, EPHA5, RAB5B, KIAA1614, P2RY2, LRRD1, HIF1A, PPM1D, DCST1, HERC2, TMEM259, TM2D3, NEK2, KRT8, NSUN5, C5, USP45, TRAPPC8, TNPO1, SMARCA4, BCKDHB, ARMCX5, PLEKHM2, FUT1, PLPPR5, SMURF2, AMZ2, MIER1, KANSL1, PHYHIPL, WIPF2, NDUFA7, ADAMTS19, LAP3, RAD51AP1, MIA, ELP2, SUPT7L, VCL, ECT2, NEIL1, TIMM17A, SLC16A7, NRIP1, LRRC37A3, TRIM37, CACNG5, STX1B, MYO3B, TMEM120A, RET, KCNMB2, ZNF479, WDHD1, WDR89, UBB, MALRD1, SPTLC1, SLC25A25, LYSMD1, MED8, COX7A2L, STK11, FBXO42, MAGOH, AGAP6, TIMM23B, SMCHD1, MAMDC2, AIG1, TSC2, SLC16A8, ZNG1F, ZNF628, HOXA3, ZNF652, UBAP1L, HLA-C, HEPHL1, PAQR6, TXNDC5, RFC5, HOXC10, SLC25A41, XBP1, ATXN7L3, GFM1, MYH13, GGA2, CCDC159, MAML1, IMMP1L, TOP1, MYRIP, UFC1, NOX5, AHR, TSN, MED22, UTP20, SLC27A6, TBX2, PRPH, KIFC1, DEPDC1B, RAB1B, ATXN3, CASP7, GRIP1, TBC1D3H, PSMD6, CRKL, EPB41L5, ERVK3-1, SUMF2, TARDBP, TXNL4A, SNX22, RFC4, NPTX2, DKKL1, TRMT61B, IGF2BP1, RPGRIP1L, ZNF26, OPTN, UVSSA, BRCC3, SMARCA5, UCHL1, ETV3, SRSF7, RGS17, GBX2, RAD54L2, AHCYL1, LIN9, NCOA3, BRAF, NAA20, ZRSR2, MYH9, MUC3A, HMOX1, MIDN, CARM1, CSNK2A1, PPY, CFLAR, LSM10, KHDRBS2, CYSRT1, SNRPG, BMS1, ATP5MF, ACTR8, ETF1, ITGB1, TSHZ2, CA6, UNC5CL, RBMS3, CUTA, SEMA4C, NPAT, XPA, PFKFB4, LYPD8, SLC29A1, DSCC1, RASA1, AMOT, STX8, DNAJB1, ZFTRAF1, MNAT1, SMG5, TRIB3, DCPS, TET3, OCA2, QTGAL, KYNU, SPON1, TMLHE, IL17RB, CKB, DISP1, NF2, ATAD3B, MATN2, NECAP2, LDLRAP1, TTC7B, TUBB, DPY19L2, CIP2A, WDR70, SPATA31A3, EPOP, PTOV1, MTG1, DHX30, HERC6, PPP5C, SBNO1, ASCC1, UGT1A7, KCNK6, ZNF609, DHTKD1, CCDC170, RRAGB, OSGEPL1, G6PD, PKIA, ARMCX3, IQCC, SLC71A2, RSRC1, CPVL, POLA2, MST1, ROCK2, NOMO1, SCARB2, H2BC5, ERCC6L2, ATP1A1, ATIC, KLHDC2, THRA, VOPP1, CHD2, ZFP64, POLE4, BAG6, AP1S3, RAB6C, NUP210L, MGAT4B, YTHDF2, NUP62CL, KIAA1671, MBNL2, DHPS, CRNKL1, SZRD1, MORC1, BBS7, GOLGA2, CDCA4, PHKB, NQO1, ATPSCKMT, AKR7A3, SPG21, CENPV, ATOX1, HIKESHI, CYTH1, SMIM29, CYS1, CD1D, OTUD3, CDC20B, TBL1XR1, SFT2D2, VPS41, GNL3L, TPTE2, EGLN2, EEF1D, SYTL3, APH1A, SH3RF3, DYNC2I2, PEDS1, CTBS, RGS3, TUBGCP6, NEU1, MRAS, RPS15, ADGRL1, BTF3, PRKAA1, PLOD2, CLTRN, PPEF2, MFGE8, FAM178B, PLPBP, CHCHD10, GPR78, RYR1, BRWD1, VMO1, RABGGTA, OTOP1, ALK, IQGAP1, STYXL1, ENTREP2, CENPM, HAPLN3, JUP, BRD4, PNPLA7, TOB1, BCLAF3, SNU13, HP1BP3, TAGLN, NES, PIK3AP1, AKNA, HAUS8, SULF2, MMP19, SLC25A6, RAPGEF5, MRPL47, TMEM165, ZNF600, ZKSCAN1, TACR1, GUSB, LARP1, MTF2, HAPLN4, ZNF782, SON, TRIM4, SUMF1, GOLM1, SYAP1, PRICKLE2, RNF207, ZNF551, MAU2, FADS2, ANO7, RPS6KB1, ACTN2, HNRNPA1L2, RUMY3, PTPA, GPBP1L1, FAM177B, ISOC1, THRAP3, GPR137, TANC2, DHRS1, CYTIP, ICMT, MT-ND5, CRIP1, MON1B, SCNN1A, CROCC, CLPSL2, VAV3, MSH6, CCDC83, CHAD, SRGAP2, FMO4, GET1, MYO6, SACS, HOXC13, MAGIX, CIRBP, NUDT3, NGRN, JARID2, ZNF33A, ADAT1, MAPK1, CD74, RNF123, CDK2, HFE, MYBPHL, ANKDD1A, CDK10, TBC1D17, HAGH, SPIRE1, MAPKAPK3, DUS3L, FXYD5, GPR160, UACA, SERF1A, TLK2, GATAD2A, PPP1R3F, FAM185A, CHLSN, SP9, XRCC1, EWSR1, CLCN6, BSG, LTBR, C6orf47, DDX56, PRKRIP1, CARD9, TBC1D3C, EMC10, ATXN7, BCAS1, AKR1C1, GPR68, DDRGK1, RBM6, DCLRE1B, USP31, NCKAP5, KLRC4-KLRK1, DUS4L, TLE1, APPBP2, TPST1, PHAF1, LRRC56, CTSS, PICK1, PRPF18, ATP9A, ARHGAP8, GRIN1, NBPF15, HLA-G, NOMO2, ARMC6, BMP7, SPATA31A7, NOXRED1, SARNP, GSPT1, TNRC6C, BRIP1, PDPK1, ZRANB1, NRL, ARL1, QKI, ZMYM5, MFSD6, FCHO1, BCAS3, TAX1BP3, WDFY1, ZNF808, SEPTIN11, RAD21, ZNF432, SPATA6, SDHA, RNF44, EVA1A, RGPD8, ZSCAN25, HOXC4, USP35, ORC2, SLC35A3, TPD52L2, KLHL35, TRAPPC4, GKAP1, ORMDL1, ECH1, NME4

Column: supp_gr.257246.119_Supplemental_Table_S4.xlsx-S4B_deFuse-Unnamed_23; supp_gr.257246.119_Supplemental_Table_S4.xlsx-S4B_deFuse-Unnamed_33
Caption: Supplemental Material
Genes (1012): MST1, TNFRSF10B, CLPSL2, GRIN3B, ANKRD30BL, SEMA4C, PPIC, NES, GJC3, FBXO11, MRTFA, TRIM31, DSCAML1, SLC35A1, RBAK, RREB1, USP32, ACTN2, BCAS3, CNTRL, GTF2H2, RRM2, MTG2, PRPF18, UBQLN4, GALM, NEK4, AMPD1, CEP135, RAB5B, TP53RK, COX5B, CARM1, G6PD, PCDH1, VAMP8, C6orf47, CAMK2G, VPREB3, BIVM, RGS6, GTF2H2C, GLTPD2, TIPE2, TMEM120A, CLOCK, LETM1, THOC6, CYP2F1, GPRASP3, PHACTR4, HERC5, MIDN, MMP19, CCDC17, SLC25A42, SHISA6, MAGEA3, STX6, ANXA3, MARK3, SPICE1, ELOVL7, DPH7, CHRNA5, CYSTM1, HSPA4, TEX13A, SGSM3, ZKSCAN1, CRTC1, TMEM184B, CCDC83, SMG5, KIRREL3, DIAPH3, ATPSCKMT, ACSM2B, VAX2, HLA-B, TET3, KRABD5, FBXO42, FDFT1, MTPN, LUZP2, LRRC46, ISOC1, LHX1, GNG5, MAU2, RALGDS, CACNG5, DCAF6, CENATAC, FHIT, RGP1, ESR1, ELOVL1, AKR7A3, NRIP1, BAG6, HLA-A, ELF3, PKD1, CBX6, CLCN5, PDE9A, TACR1, JUP, CLIP3, THRAP3, ZNF782, NAAA, ECI2, FCMR, ACTB, ZNF296, PINLYP, DYNC1I1, TPRG1L, PILRB, SLC13A3, E2F6, UQCC4, OR2B6, MSH6, GOLGA6A, MUC20, AKT1, HMOX1, LRRC42, FHIP1A, ZNF808, LY6G5C, THOC5, RGS1, ACSF2, RFC5, ALYREF, TAOK2, PI4KA, AP1S3, SPATA33, CLPSL1, PCSK7, GATAD2B, NEFH, B4GALNT2, EDF1, ZFHX3, AURKAIP1, CCNI, TMED8, COMMD10, CCN5, SUV39H2, SLC25A19, CTCF, PRLH, NAA35, PANX1, ZBTB42, INPP5E, SPG21, ATF3, NHP2, DNAJC24, SRRM2, ZNF578, VCL, SLC17A1, PICALM, SURF6, FLYWCH1, UBA1, PDE4DIP, SLC25A51, OCLN, HAPLN4, ETHE1, GRPEL1, MTMR8, SLC25A24, CCDC89, GPATCH4, TRIM17, TIMM17A, PTPN14, DNAJC5, RAPGEFL1, SULF2, ROGDI, RORC, OTOL1, FBXW9, SMN1, PHKG1, SCN1A, EXT2, MPG, INO80E, REXO1, CATSPERG, MEGF10, HSCB, NOMO2, PARP6, NPTX2, IL3RA, ORMDL1, DDX56, TMEM132E, CNGA4, STAC2, CASTOR2, ZNG1E, PSMD6, FCHO1, ARMC6, TMED4, RNF224, ZC3H12D, VPS45, ORMDL3, PACC1, AP3S1, TNPO1, STX4, CA4, BEND7, PFN2, SLC39A6, HOXD3, NAPRT, MACROD1, HOOK3, CCDC112, PDCD7, PLA2G12A, KRT40, SPNS3, ZNF3, APH1B, KIFC2, MAP4, ADAMTSL5, CCR4, PUDP, CHAC1, MIER3, GPM6B, ALK, RAB25, MAP3K8, NUMBL, GBP7, DDX42, REG3G, ACTL6A, ATXN2L, LRRC37A, YTHDF2, FOXA1, MTF2, POLG2, FNDC3B, SRSF5, NOB1, NRTN, HLA-C, ETV6, MIER1, SLC25A53, ZFTRAF1, FAM171A2, AFDN, ABCC1, ARHGAP35, ACVR1, ZNF510, ZNF417, KCNK15, CLCN6, NTRK3, ZNF432, ABCA5, STYXL1, UPF2, FBXL20, GPR132, OTUD3, NFAT5, RASA1, SLC5A9, ITPA, ZNF841, EML4, ITCH, SNX11, SLC33A2, BMERB1, DYNLT1, UQCRQ, MYDGF, SYTL1, NAA20, HOXC12, TP53I3, ZMYND19, FTCD, SULT1A3, RP1, FHL1, OR1J1, ANKUB1, ST3GAL4, CIART, ST6GAL1, IK, KCTD5, REX1BD, LRRC37A2, THAP8, WDR83, CRYL1, DHCR7, TAF9B, UNK, H2AC8, ROCK2, GRIN2C, FADS2, TM4SF20, BAGE4, ZNF865, PM20D1, NPIPB3, IGSF9B, FN1, TECR, IL37, SH3BGR, SIGLEC1, GRIN1, CTNNA3, AGAP6, PPIB, PTPRG, SEC61A2, ANKRD11, KNG1, ZNRF3, KMT2C, SPDYA, SEC16B, GALNT3, SPOCK2, PPM1M, AKR1C1, SPOCK1, TNFRSF1A, VMP1, PHPT1, MAP6D1, PABPN1L, ABHD8, DNLZ, PFDN4, WTIP, DNM3, PLEKHM2, MAP3K12, ACTR8, BRD3, RGPD3, ZNF217, RBM4, BRIP1, ATF1, RAB4B, GATA3, AGAP9, SLC25A23, GOPC, TXNDC5, HDLBP, PRIMPOL, SPACA6, NPR2, KRTAP5-7, MUC3A, ERO1B, SPATA6, ST3GAL5, BCL9L, CEACAM4, TNFRSF13C, FRMD3, RUNX2, CSDC2, ISX, ACTG1, CDH23, REEP3, HDAC5, PAOX, TRIP11, ATP6V1B1, CDAN1, PSPC1, ABRAXAS1, KCTD1, POM121, LFNG, DYRK4, CYP3A5, DYNC2LI1, P2RY6, RCC1, TXN2, AGAP4, ZNF600, PHF1, EIF3H, ANAPC1, CYP2D7, PCGF1, NDUFA7, SEPTIN8, PLPPR2, TUBB, MFSD6, CDK11B, STX1B, PGLS, ZNF316, C1QTNF3, ARPC1A, TAC1, FBRSL1, PHF6, RELL2, BACC1, ACRV1, EMC1, TMC6, LYPD8, CYLC2, F8A3, PRELID1, SLC7A5, PVALB, CRIP2, FAM174C, PPM1E, GAB2, CYTIP, GPN1, SPRED3, VAV3, FLI1, BCAS1, TTC33, CD180, PIK3R5, KCNB1, CSAG2, FAM174B, TANC2, CHST7, GOLT1A, THAP6, ARHGAP8, TMEM59L, URB1, PCMTD2, ZNF789, NOX4, CBX3, BBS7, HFM1, LYSMD1, ILF3, ENPP3, ARL1, TAF7, PTPRN, MYBL1, HAPLN3, ATP1A1, PSIP1, GIMAP6, FMO5, HNRNPA3, GALNT18, SLC38A4, ETF1, PALM3, ZNF574, LRRC69, THEM5, CEP68, PPM1D, EIF4E2, C19orf47, BAIAP2L2, MT1A, SIX4, NEDD9, MAGOH, KLHL35, CTSB, QTGAL, SLC9A8, RIPOR1, ADAM32, ANKDD1A, RASSF4, CRHR1, SV2A, SUPT3H, LMLN, COMMD9, DGKD, MACROD2, IKZF3, ARSG, IQCC, PLXDC2, PRICKLE2, AKAP9, NCBP1, PLCD4, FLG, CRNKL1, ZNF431, NUDT19, SKA2, SGCG, WDR97, COX19, CRAT, POLE4, MAP7D2, IZUMO1, HNRNPL, TTC39A, JOSD2, TBC1D2B, TOR4A, C1QTNF12, ZMYND8, ADGRL1, ACSM2A, AMMECR1, MEIOB, PIGT, YY1, TMED5, DPP3, NEU1, POP1, MAPDA, PRSS23, CDK11A, PTRH2, MTCH2, FRG1, OTUD7B, RYR1, TEX14, CDK2, USP31, HSF1, ARRB1, DHRS1, TRIM37, UNG, ATP6V1G1, FAXDC2, MAP7D1, PPP1R26, SYCE1L, PTPN22, EPN2, GATA1, SUOX, OGDH, BCAP29, NPIPB15, RAD51C, NEMP2, SSUH2, PHC3, PAQR6, ZFP64, ZNF443, SCARA5, MGAT4B, NDUFB5, RSBN1, USP49, AKR7L, UGT1A7, TERF2IP, NFIX, SMG1, STON1, RRAGB, DCDC2B, FAM78B, MYH8, TAF4, ABHD14B, CHIA, MAML1, CYB5R3, DPP7, ELAPOR1, CHD2, THSD4, SLC35E3, RAP1A, ACCS, SNF8, CTNS, MVK, UPK3B, MEGF6, CYTH1, CELF5, CCDC88C, SLC2A10, GBGT1, PNPLA7, KLHL9, SLC35F4, MYH9, SAC3D1, GRHL2, PCDHB15, PGAP6, ATP5PB, SUZ12, RAB2A, SLC71A1, LHFPL7, TAX1BP3, CD320, NFASC, SET, CPSF4, COA6, LIMD2, NBPF3, NME4, AHCTF1, CD22, RBM6, KRTAP5-8, MND1, ZNF33B, CDCA4, BCAR1, POLR2C, SHISA5, TBCCD1, OSCP1, ZNF776, MT-ND4, DZIP3, NAT14, CEP250, COLQ, UCKL1, TBX4, TENM2, USP3, DNAH2, C17orf107, NUTM1, ZNF526, ETV3, KRTAP5-9, CDHR2, NEMF, STXBP4, PCBP4, HSP90AB1, CFAP206, DHX40, ZNF395, NUCLEOLIN, MCF2L2, MSI1, SCRN2, RGPD2, ELOVL4, DNAH1, TPTE, MISFA, LDOC1, SRGAP2B, GPR37L1, RAB6C, RNF207, CASP3, CHD8, ADAM8, HOXC6, RAE1, SYNRG, RGPD1, RET, CNTNAP2, DENND2C, GRIN2D, SEC16A, ENTPD2, SH3RF3, SNRPG, TAGLN, ATP9A, ANAPC5, CTSS, MINDY1, BRCC3, CDC42EP1, ETV1, GNG5B, PXDN, PHYHIPL, PDLIM5, CACNA1E, EFNA3, STXBP2, KPNA6, CDC42EP2, BOD1L1, PCGF5, MYO5A, PLEKHO1, REG4, ZNF646, CNIH2, DYNLRB1, SLC60A1, CSHL1, PHKB, RBMS3, GREB1, OLFM2, TLE1, FBXL13, ACAT1, JPT1, NIT2, APP, RAD54L2, HBS1L, SLC27A5, LMOD1, B3GNT9, SLC25A29, WIPF2, MASP2, SYTL2, AMPD2, TBL1XR1, CYP4F8, SPIN4, BLTP3A, IL17RB, SMARCC1, ING4, SENP6, UNC45B, TRIM52, SPOUT1, FOXP3, SLC16A9, H2AC6, PLGLB2, SNX22, GBP5, ZNF813, GUCA1A, MAFF, UNC5B, ITGB1BP1, AHCYL1, RABGGTA, CALB1, SH3GL1, NFATC2, TREX2, NANP, GAN, HFE, PIK3R2, PRKRIP1, ITGB3BP, ZNF814, ZGRF1, DDTL, DISP1, MTCP1, SMYD4, FARS2, EPHA1, ZFAND5, ADPGK, SYAP1, TXLNG, HTR4, ZRSR2, MTFR2, BRAF, SPATA21, BAAT, NUP214, ARFGEF2, TMPRSS3, GPD1L, PPY, PRRT3, LRRC14, MLXIP, BTRC, OAZ2, DUSP6, MPHOSPH8, HAUS7, SPRN, AKT2, AKR7A2, MYO9B, KIAA1614, ICAM1, LRRFIP2, TCF4, POC1B-GALNT4, HOXC13, XAGE2, LNX2, CSAG3, TMEM259, TRADD, UFC1, SS18L1, KCND3, CRIP1, PPP6C, CD1D, MT-ATP6, KRT24, KLC2, SLC45A3, MAGEA6, IARS2, INTS8, VRK2, PLCB3, PPARGC1B, CCDC7, ICMT, LRRFIP1, ZNF8, NOL3, TMEM64, KASH5, SERINC5, DYNLT5, SEPTIN11, ARF3, CCDC32, SLC38A10, TMEM163, GSE1, REV1, ZSCAN22, DLD, NSUN5, ROS1, PTGER1, SLC6A16, TBX2, BCAS4, WWC1, RGS17, VAMP5, TPD52L2, CADPS, FBP2, STK11, ADAMTS19, NTN1, ANGEL1, TOMM70, CPZ, CTSW, WDFY1, SETD1B, MXD3, SLC16A7, VTI1A, DDX5, ZUP1, SEMA6C, PLS3, BAG2, TAOK1, PID1, HOXC5, SMARCA4, MED13, CFAP44, KIF25, NECAP2, SNRK, CARD9, FLACC1, AP1S2, NUP210L, MYBPHL, SLC26A9, CCNL2, PLPBP, H2BC5, ZBTB38, WSB2, EIF1B, RBM41, ZMYM5, NSMCE1, AMT, ANKH, RAD21, CCDC170, HOXC4, TM2D3, SAGE1, MFGE8, ACYP2, RARA, ATXN7, BMS1, TOP1, TTC6, FAM47E, CCNC, KIF27, CFAP77, ZBTB9, OFD1, R3HDM1, RGL4, FAM178B, VIPAS39, CA6, PLCG1, ZNF587, BRINP3, PABPC1L, CANX, MRPL10, EWSR1, SYNJ2, DRC11, PUM3, ST3GAL6, ORC2, FCHSD1, NUTM2F, GSDMB, OSGEPL1, AP4B1, KLHDC2, UCK1, LRRC56, KCNIP3, AGBL5, EMCN, WNT7A, TBX19, TET2, PAPOLA, GATAD2A, SEC14L1, RIC1, AK7, HAUS8, ACSL6, HOOK2, JTB, RBCK1, GRB7, DNA2, TSN, TRIM2, SLC27A6, GSK3A, RPS6KB1, CALML6, TAOK3, UTP20, SETD9, SERHL2, TDRKH, FUZ, BRCA1
